Paper: PMC3441730
Source: Rummagene, which extracts columns of genes from supplementary tables. Genes are given as human symbols even where the study used another organism, and not in the table's order.

Column: pgen.1002916.s006.doc-0-Genes
Caption: protein, was also available in our dataset. Further adjustment of hsCRP revealed similar results (**Table S1**)  SNPs associated with C3 and C4 levels from two-stage GWAS study in Chinese population, adjusting for chronic reactive protein (CRP).(DOC)  Click here for additional data file
Genes (9): BTNL2, C3, CFH, GTF2H4, HSPA1A, NCR3, NOTCH4, TAP2, TNXB
